Paper: PMC10590696
Gene lists read by software from the paper's tables and supplementary files (Rummagene). Names were converted to human gene symbols, whatever the organism studied; row order is not kept.

Column: main.nxml--ST_type
Caption: tested K1 K. pneumoniae and failed to infect other capsular types of K. pneumoniae (**Table 1**)  Host range analysis of phage BUCT631 against thirty strainsST23K1K2K15K27K16K47K25K64K19
Genes (6): KRT25, KRT16, KRT15, KRT19, KRT1, KRT27
